Paper: PMC13633256
Gene lists read by software from the paper's tables and supplementary files (Rummagene). Names were converted to human gene symbols, whatever the organism studied; row order is not kept.

Column: 12276_2026_1816_MOESM1_ESM.pdf-0-Gene
Genes (12): ABCB11, ALB, ASS1, CPT1A, CYP2C19, CYP2C9, CYP3A4, FASN, GAPDH, HADH, KDM6A, KDM6B

Column: 12276_2026_1816_MOESM1_ESM.pdf-1-HADH
Genes (6): ABCB1, ALB, CPS1, GAPDH, HADH, TTR
